Gene lists read by software from the paper's tables and supplementary files (Rummagene). Names were converted to human gene symbols, whatever the organism studied; row order is not kept.

Genes (28): ANXA11, ART4, BABAM2, BMERB1, C1S, CDCP2, CFTR, CMYA5, CPA4, CPA5, CTH, FSHR, GRIK2, KCNJ4, LTBP1, LUZP2, MEGF11, MMP20, MTMR4, PALD1, PEPD, POLQ, RTN1, SLC26A8, TAPBP, TRERF1, UGGT2, WWOX
Column: 1748-7188-5-17.nxml--Gene_symbol
Caption: phenotypical intermediate risk factors, this resulted in a model with a canonical correlation of 0.**2**  Selected SNPs in the Framingham heart studySLC26A8near CETPCDCP2CTHBRELTBP1FSHRLOC375295POLQCMYA5TAPBPTRERF1GRIK2CFTRCPA4CPA5KIAA1274ANXA11LUZP2MMP20C1SART4UGCGL2RTN1MEGF11C16orf45WWOXMTMR4PEPDKCNJ4

Paper: PMC2828454
